Gene lists read by software from the paper's tables and supplementary files (Rummagene). Names were converted to human gene symbols, whatever the organism studied; row order is not kept.

Genes (812): ABCA1, ABCC1, ABCG1, ABHD14A, ABR, ABTB3, ACADM, ACAT2, ACOXL, ACSL4, ACSS2, ACTN1, ACTR1A, ACVR1, ADAP1, ADCY9, ADD2, ADGRE5, ADGRG5, ADTRP, AEN, AFF1, AFG2A, AGFG1, AGTPBP1, AK4, AKR1A1, AKT3, ALAS1, ALDH16A1, ALPK1, ANK2, ANK3, ANKRD35, ANKS1A, ANXA4, AOAH, AP3B1, AP3S1, APBA2, APBB1, APOBEC3C, APOL4, APP, ARB2A, ARHGAP26, ARHGAP31, ARHGEF1, ARHGEF3, ARHGEF5, ARID1B, ARID4A, ARIH1, ARL15, ASAH1, ASS1, ATAD2B, ATF3, ATF5, ATF7, ATG3, ATM, ATP10A, ATP11A, ATP6V1A, ATP6V1D, ATP8B4, ATP9B, ATXN7, B4GALT2, BABAM2, BACH2, BASP1, BAZ1A, BBX, BCAP29, BCL10, BCL11B, BCL2, BCL2A1, BID, BLOC1S6, BLVRA, BNIP3, BOD1L1, BRD1, BTBD9, BTF3L4, BTG2, BTN3A1, BUD31, C19orf53, C1D, C1RL, C1orf162, C4BPB, CACNA1C, CALHM6, CAMK1D, CAMK4, CAMKMT, CAMTA2, CAPZA2, CARHSP1, CASR, CBLB, CCDC200, CCDC25, CCDC28A, CCDC88A, CCDC91, CCL3, CCL4, CCND2, CCR6, CD274, CD2AP, CD2BP2, CD40, CD40LG, CD55, CD58, CD68, CD69, CD70, CD79A, CD79B, CD80, CD83, CDC27, CDC42EP1, CDC42SE2, CDK17, CDKN1A, CEP15, CEP350, CEP70, CEP85L, CFL2, CFLAR, CHAC1, CHCHD1, CHCHD3, CHD2, CHD4, CHI3L2, CHMP4A, CISH, CITED4, CLASP1, CLEC16A, CLEC4E, CLIC3, CMIP, CMPK2, CNDP2, CNOT6L, CNPY2, COA1, COMMD1, COMMD8, COPE, COQ10B, CPPED1, CREG1, CSF2, CSF2RA, CSRNP1, CST7, CTBP1, CTH, CTLA4, CTNS, CTSL, CTSZ, CUL2, CUL4A, CUX1, CXCR4, CYB5R4, CYP51A1, CYSTM1, DCUN1D5, DDIT4, DDX60, DENND1A, DENND4A, DENND5A, DGLUCY, DHCR24, DHCR7, DHRS2, DHRS3, DIAPH3, DIP2A, DIP2B, DISC1, DMD, DMXL1, DNAJB6, DNAJC12, DNAJC6, DNAJC7, DOCK3, DOCK4, DOCK9, DPCD, DPEP2, DPP9, DPYD, DTX3L, DUSP1, DUSP10, DUSP2, DUSP5, DUSP6, DYNC1I2, DYRK1A, EBI3, EBP, ECPAS, EFCAB7, EGR1, EGR2, EHD4, EIF2B1, EIF3J, EIF4H, ELAPOR1, ELF2, ELMO1, ELOVL6, EMC6, EMD, EMILIN2, EMP1, EPAS1, EPC1, EPC2, EPRS1, EPS15, ERP44, ETV3, ETV4, EXOC4, FAAH2, FADS1, FADS2, FAM174C, FANCI, FASN, FBXL17, FBXO11, FCER2, FDFT1, FDPS, FERMT2, FHIT, FKBP14, FKBP2, FMC1, FMNL2, FNDC3A, FNDC3B, FOS, FOSB, FOSL1, FOXK1, FOXN3, FOXO1, FOXP1, FOXP3, FRYL, FURIN, FUT7, FXYD7, FYB1, FYTTD1, G6PC3, GAB2, GADD45A, GADD45G, GALNT4, GCNT1, GEMIN6, GGA1, GLIPR2, GMDS, GMIP, GMPR2, GNG4, GNG8, GNPTG, GOLPH3, GPCPD1, GPR107, GPR84, GRAMD1A, GREM2, GRINA, GRN, GSDME, GSN, GSTA4, GTF3C6, GXYLT2, GZMA, GZMB, H1-0, H1-2, H1-3, H1-4, H1-5, H2AC11, H2AC12, H2AC13, H2AC17, H3C2, H3C3, H3C4, H4C6, HAX1, HBEGF, HCFC1, HDAC4, HDLBP, HEG1, HERC4, HERC5, HIC1, HIVEP2, HLA-DMA, HLA-DMB, HLA-DPB1, HLA-DQA1, HLA-DQB1, HLA-DRB5, HMG20B, HMGCR, HMGCS1, HRAS, HRH2, HSD17B10, HSD17B11, HSD17B12, HSD17B7, HSD3B7, HSDL2, HSPBP1, ICAM1, ICOS, ID3, IDI1, IER2, IER3, IFI6, IFIT1, IFIT2, IFIT3, IFNG, IFT25, IGF1R, IKZF1, IL13, IL15, IL1R2, IL23A, IL4I1, IL4R, IMMP2L, INO80, INSIG1, IPCEF1, IRAK1, IRF8, ISYNA1, ITGA4, IWS1, JHY, KANSL1, KARS1, KAT6A, KCNN4, KCNQ1, KCNQ5, KDM2A, KDM4C, KDM6B, KEAP1, KIF18B, KLF12, KLF6, KMT2C, KRT7, LAGE3, LAIR1, LAMP2, LARP4, LCOR, LDLR, LEF1, LEPROT, LFNG, LGALS3BP, LIF, LIG1, LMNA, LRRC32, LRRN3, LSR, LSS, LTA, LTB, LY75, LYN, MACO1, MAFF, MAK, MAL, MAML2, MAN1C1, MAN2B1, MAP7, MAPK8, MBD5, MCRS1, MCTS1, MDM2, MED13L, METRN, MFSD2A, MGAT1, MGAT5, MGLL, MGRN1, MIER3, MIGA1, MKI67, MKLN1, MKNK1, MMADHC, MMP24OS, MOGS, MORN2, MPP7, MRPL17, MRPL4, MRS2, MSI2, MSMO1, MT1E, MTSS1, MVD, MVK, MX2, MYO1B, MYO9B, N4BP2L2, NAMPT, NBDY, NCEH1, NCOA6, NCR3, NECTIN2, NELL2, NEMP1, NFIL3, NFKBID, NIBAN2, NIPBL, NIPSNAP3A, NKG7, NKTR, NLRC5, NLRP1, NMB, NOP56, NR1H2, NR1H3, NR3C2, NR4A1, NR4A2, NR6A1, NSMCE1, NTRK1, NUFIP2, NUP214, NUP62, OAS1, OAS3, OASL, ODAPH, OLAH, ORMDL1, OSBPL3, OSM, OVCA2, OXCT1, P2RX4, P2RX5, PABPC4, PACS1, PAFAH1B2, PAIP1, PARP11, PARP12, PCBD1, PCED1B, PCGF5, PCNX1, PCSK1N, PDE3B, PDE4DIP, PDLIM7, PEX11B, PFDN1, PFN2, PGAP1, PGD, PHF21A, PHLDA1, PHLDA2, PHLDA3, PI4KA, PIP4K2A, PIR, PITPNA, PITPNC1, PLAAT4, PLAUR, PLCB1, PLCL1, PLCL2, PLEC, PLGRKT, PLIN2, PLK3, PMF1, PPA1, PPFIA1, PPFIBP1, PPP1R12B, PPP6C, PPP6R3, PRKCA, PRKCE, PRKCH, PRKN, PRSS23, PRXL2A, PSAT1, PSMD11, PSPH, PSTPIP2, PTBP2, PTCH2, PTGER2, PTGER4, PTGIR, PTK2, PTP4A3, PTPN2, PTPRC, PVR, PXMP2, PYCR1, QPRT, RAB10, RAB37, RAB3GAP1, RAB4A, RAB4B, RAB8B, RABGGTA, RAD51B, RALA, RALGAPA1, RAP1GDS1, RAPGEF2, RAPGEF6, RASA3, RASGRF2, RBFA, RBM18, RBM5, RBPJ, RCN1, RDH10, RECQL, REPIN1, RERE, RFLNB, RFX3, RGL4, RGS1, RGS16, RGS3, RHOB, RHOQ, RIMKLA, RIOX2, RIPK2, RNASEH2B, RNF114, RNF13, RNF181, RNF213, RNF38, RNGTT, RPA2, RPP38, RRAGD, RRBP1, RRP12, RSAD2, RSRP1, RSU1, RTN4, RUNX1, RXRA, SAT1, SAV1, SCAF8, SCD, SCFD1, SCML4, SCPEP1, SEC22C, SEC31A, SELENOI, SELL, SEPHS2, SERINC5, SESN2, SETD5, SFMBT2, SFT2D1, SGK1, SH2B3, SHKBP1, SIRPA, SKAP2, SKIL, SLC12A6, SLC16A3, SLC25A32, SLC25A39, SLC2A3, SLC39A1, SLC43A3, SLC44A1, SLC50A1, SLC6A6, SLC7A11, SLC7A5, SLFN12L, SMAD2, SMCHD1, SMDT1, SMG9, SMIM15, SMIM24, SMYD3, SNRNP70, SOCS1, SOCS2, SOCS3, SPCS3, SPI1, SPIDR, SPPL3, SPRY1, SQLE, SRD5A3, SREBF1, SREBF2, SRPRA, SSBP1, ST6GAL1, STAM, STC2, STRN3, STT3B, SUCLG1, SUCLG2, SYNGR2, SYTL3, TAGAP, TANC2, TAP2, TBC1D1, TBC1D4, TBL1X, TBX21, TCEAL4, TCIRG1, TENT2, TENT4A, TENT5C, TEX14, TFRC, TGFBR2, THOC2, TIAM2, TIMM17A, TIMM8B, TIPE1, TIPE2, TLE3, TMC8, TMED2, TMEM131L, TMEM138, TMEM165, TMEM243, TMEM245, TMEM248, TMEM33, TMEM97, TNF, TNFAIP2, TNFRSF11A, TNFRSF4, TNFRSF9, TNFSF10, TNFSF14, TNFSF4, TNFSF8, TNFSF9, TNRC6A, TNRC6B, TNRC6C, TOLLIP, TOX2, TRA2A, TRAF4, TRAFD1, TRAP1, TRAPPC10, TRAPPC9, TRIB3, TRIM22, TRIM25, TRIM44, TSHZ2, TSPAN2, TSPAN33, TTLL5, TTLL7, TUBB6, TXNIP, TZMP1, UBE2D1, UBE2E1, UBE2E2, UBE2J1, UBE3A, UBR4, ULBP1, USP10, USP12, USP18, USP34, USP8, USP9X, UTP11, UTRN, UTY, VDAC3, VEGFA, VKORC1L1, VPS13B, VPS35, VPS36, VTA1, VTI1A, VTI1B, WARS1, WDR41, WDR43, WRN, WWOX, XKR6, XPO6, XYLT1, YBX3, YME1L1, YTHDC1, YTHDF3, ZBED2, ZBTB20, ZBTB32, ZBTB7A, ZC3H13, ZC3H7A, ZDHHC12, ZDHHC6, ZEB1, ZEB2, ZFAND3, ZFP91, ZHX2, ZMPSTE24, ZNF148, ZNF260, ZNF407, ZNF410, ZNF598, ZNF609, ZNFX1, ZNRF2, ZRANB2
Column: 41392_2026_2784_MOESM2_ESM.xlsx-DEGs_Tcells_detailed-Gene

Paper: PMC13490488
